Gene lists read by software from the paper's tables and supplementary files (Rummagene). Names were converted to human gene symbols, whatever the organism studied; row order is not kept.

Genes (8): ACTA2, CHRNA5, GATA3, KLF6, MSH5, STK32A, TERT, VTI1A
Column: oncotarget-07-59017.nxml--Gene; oncotarget-07-59017-s004.docx-0-Unnamed_1
Caption: Genome characteristics of the 13 validated CpG sites are presented in Table **4**  Characteristics of the validated CpG sitesSTK32ATERTMSH5ACTA2GATA3KLF6VTI1ACHRNA5

Genes (11): GATA3, KCNIP4, KCNN3, MSH5, MTFP1, NELL1, RAD52, RGS17, STK32A, TERT, VTI1A
Column: oncotarget-07-59017-s003.docx-0-Gene
Caption: CpG candidates passed the threshold of FDR <0.05 in the discovery phase (Figure 1, **Supplementary Table S2**)

Genes (11): ACTA2, APCDD1, CHRNA3, CHRNA5, GATA3, KLF6, MSC, MSH5, RAD52, RGS17, TERT
Column: oncotarget-07-59017-s003.docx-1-Gene
Caption: CpG candidates passed the threshold of FDR <0.05 in the discovery phase (Figure 1, **Supplementary Table S2**)

Genes (71): ACSL6, ACTA2, AKAP6, APCDD1, ASCC2, BAG6, BPTF, BTNL2, CDC123, CELSR2, CHRNA3, CHRNA5, CHRNB4, CLPTM1L, CSNK2B, CYP24A1, DCBLD1, DUSP23, EHBP1, FABP12, GABBR1, GATA3, GPC5, HLA-DQA1, HLA-DRA, HORMAD2, IL1RAP, IREB2, KCNIP4, KCNN3, KLF6, LCMT2, LIF, MACROD2, MIPEP, MSC, MSH5, MTFP1, MTMR3, NAPG, NELL1, NEU1, NR1H4, NRXN1, OTX1, PIEZO2, PSMA4, RAD52, RGS17, ROS1, SF3A1, SKIC2, SLC17A8, SLC22A4, STAMBPL1, STK32A, TBL1XR1, TERT, TGM5, TNFRSF19, TNXB, TP63, TUBGCP4, UBE2E2, UQCR10, VTI1A, XXYLT1, ZMAT5, ZNF160, ZNF320, ZNF816
Column: oncotarget-07-59017-s002.xlsx-1-Unnamed_2
Caption: presented in Methods. Compared with Model 1 and Model 2 which were less powerful (**Supplementary Table S1**)

Genes (35): ACTA2, AKAP6, BPTF, CDC123, CELSR2, CHRNA3, CHRNA5, CLPTM1L, CYP24A1, EHBP1, ERVV-2, GPC5, HLA-DQA1, HYKK, IL1RAP, KCNIP4, KCNN3, KLF6, MACROD2, MTMR3, NELL1, NRXN1, PIEZO2, RAD52, RGS17, SCAND3, STK32A, TBL1XR1, TERT, TGM5, TNXB, TP63, UBE2E2, VTI1A, XXYLT1
Column: oncotarget-07-59017-s002.xlsx-2-Unnamed_2
Caption: presented in Methods. Compared with Model 1 and Model 2 which were less powerful (**Supplementary Table S1**)

Genes (71): ACSL6, ACTA2, AKAP6, APCDD1, ASCC2, BAG6, BPTF, BTNL2, CDC123, CELSR2, CHRNA3, CHRNA5, CHRNB4, CLPTM1L, CSNK2B, CYP24A1, DUSP23, EHBP1, FABP12, GABBR1, GATA3, GPC5, HLA-DQA1, HLA-DRA, HORMAD2, IL1RAP, IREB2, KCNIP4, KCNN3, KLF6, LAMA1, LCMT2, LIF, MACROD2, MIPEP, MSC, MSH5, MTFP1, MTMR3, NAPG, NELL1, NEU1, NR1H4, NRXN1, OTX1, PIEZO2, PSMA4, RAD52, RGS17, ROS1, SF3A1, SKIC2, SLC17A8, SLC22A4, STAMBPL1, STK32A, TBL1XR1, TERT, TGM5, TNFRSF19, TNXB, TP63, TUBGCP4, UBE2E2, UQCR10, VTI1A, XXYLT1, ZMAT5, ZNF160, ZNF320, ZNF816
Column: oncotarget-07-59017-s002.xlsx-3-Unnamed_1
Caption: presented in Methods. Compared with Model 1 and Model 2 which were less powerful (**Supplementary Table S1**)

Paper: PMC5312292
